Gene lists read by software from the paper's tables and supplementary files (Rummagene). Names were converted to human gene symbols, whatever the organism studied; row order is not kept.

Genes (7): TP53 HPR AXIN1 APC LCE2B HYCC1 SLC22A1
Column: CMMM2012-135780.nxml--Protein
Caption: our framework, a query on liver cancer and the candidate biomarkers are report as **Table 2**  The list of biomarker-disease associations mined from PubMedA4GALTAACSABHD1ACOT12ACOT2ACOT4ACSBG1ACSBG2

Genes (8): ACOT2 ACOT4 A4GALT ABHD1 AACS ACOT12 ACSBG2 ACSBG1
Column: CMMM2012-135780.nxml--Symbol
Caption: our framework, a query on liver cancer and the candidate biomarkers are report as **Table 2**  The list of biomarker-disease associations mined from PubMedA4GALTAACSABHD1ACOT12ACOT2ACOT4ACSBG1ACSBG2

Paper: PMC3502861
